Paper: PMC9150296
Gene lists read by software from the paper's tables and supplementary files (Rummagene). Names were converted to human gene symbols, whatever the organism studied; row order is not kept.

Column: 12864_2022_Article_8634.nxml--GENE
Caption: the offspring of the two diet groups (C group versus R group) (Additional Table **1**)  Differentially expressed genes (DEGs) in the liver of ducklingsGPAMNDUFA4PGM1COX2ELOVL6ENO1MTTPPGK1PRKAA1RXRAUGDHCYTBBCL2A1NDUFB6PPARGPPARGC1BBMFPPARAELAVL1HMGCRMEF2CSCD1TALDO1VLDLRPCK1FASNMAPK1ABCA1DGAT2ALDOBSDHADHCR24HADHLDHA
Genes (34): ABCA1 ALDOB BCL2A1 BMF COXFA4 DGAT2 DHCR24 ELAVL1 ELOVL6 ENO1 FASN GPAM HADH HMGCR LDHA MAPK1 MEF2C MT-CO2 MT-CYB MTTP NDUFB6 PCK1 PGK1 PGM1 PPARA PPARG PPARGC1B PRKAA1 RXRA SCD SDHA TALDO1 UGDH VLDLR
